Gene lists read by software from the paper's tables and supplementary files (Rummagene). Names were converted to human gene symbols, whatever the organism studied; row order is not kept.

Genes (10): F10, F8, F7, F12, F2, ATP5PF, F5, F3, F9, F11
Column: biomimetics-10-00377.nxml-Table_1-Func; biomimetics-10-00377.nxml-Table_2-Func

Genes (7): F9, F3, F7, ATP5PF, F5, F10, F8
Column: biomimetics-10-00377.nxml-Table_3-Func

Paper: PMC12190583
